Source: Rummagene, which extracts columns of genes from supplementary tables. Genes are given as human symbols even where the study used another organism, and not in the table's order.

Genes (10): ATP5PF F10 F11 F12 F2 F3 F5 F7 F8 F9
Column: pharmaceutics-12-00956.nxml--Experimental_Run
Caption: of variables for each experimental run and its measured particle size are demonstrated in **Table 2**  Experimental runs, variables levels, and observed responses of FBX-EMLs prepared according to Box-Behnken designFBX Concentration (% w/w)F1F2F3F4F5F6F7F8F9F10F11F12F13F14F15F16F17

Paper: PMC7600960
